Source: Rummagene, which extracts columns of genes from supplementary tables. Genes are given as human symbols even where the study used another organism, and not in the table's order.

Genes (8): TNF, TNFAIP3, IL15, CXCL8, TNFSF14, CSF2, IL20RA, CCL20
Column: antioxidants-13-01545.nxml-Table_1-Gene_Symbol

Paper: PMC11727484
